Paper: PMC9445988 (part 3 of 6)
Source: Rummagene, which extracts columns of genes from supplementary tables. Genes are given as human symbols even where the study used another organism, and not in the table's order.

Column: Table_3.XLSX-BP_PBMC_yellow-Table_S3_BP_PBMC_yellow_module_genes
Caption: kME| > 0.8 to screen genes in tissue-specific modules (Supplementary Figures 2, 3 and **Supplementary Table 3**)  Click here for additional data file
Genes (1574): A2M, AAK1, ABCC3, ABCC4, ABCC8, ABCD3, ABI2, ABL2, ACACB, ACAD10, ACAP2, ACBD3, ACD, ACSL5, ACSM3, ACTL6A, ACTL6B, ADA2, ADAM11, ADAM15, ADAM18, ADAMTS20, ADCY7, ADCYAP1R1, ADIPOR1, ADM, ADPRH, ADRB2, AFF3, AFG2B, AGAP1, AGAP2, AGT, AHI1, AHR, AIF1, AIM2, AKAP6, AKAP9, AKIRIN1, AKR1A1, AKR1C3, AKT1, AKT2, AKT3, ALAS2, ALDH18A1, ALDH3B1, ALDOC, ALG11, ALMS1, ALOX12, ALOX5AP, ALPL, ALPP, AMOTL1, ANK2, ANK3, ANKLE2, ANKRD17, ANKRD26, ANKRD28, ANKRD30B, ANKRD36B, ANO10, ANO4, ANPEP, ANXA1, ANXA3, AOAH, AP2S1, APBA3, APEH, APEX2, APH1A, APOE, APOF, APOL3, APP, APPBP2, APPL1, APPL2, AQP4, AQP9, ARFGAP2, ARFGEF2, ARG1, ARGLU1, ARHGAP17, ARHGAP29, ARHGAP4, ARHGAP5, ARHGDIB, ARHGEF1, ARHGEF12, ARHGEF18, ARHGEF6, ARID1A, ARL3, ARL4A, ARL5A, ARL6IP1, ARPC2, ARPC5, ARSD, ASAP2, ASCC2, ASGR2, ASH1L, ASTE1, ATAD2B, ATF1, ATF2, ATF7IP, ATG2B, ATG3, ATIC, ATL1, ATP13A1, ATP1A2, ATP1B1, ATP1B2, ATP2B1, ATP2C1, ATP6V1C1, ATP6V1G1, ATXN7, ATXN7L1, AXIN1, B3GALNT1, B3GALT4, B4GALT3, B4GALT6, B4GALT7, BAK1, BANK1, BARD1, BAZ1A, BBS9, BCAR1, BCCIP, BCKDK, BCL2, BCL7C, BDH1, BEX4, BID, BIN3, BIRC3, BLK, BLNK, BLTP1, BLTP3B, BPI, BPTF, BRIP1, BRMS1, BRPF1, BRSK2, BST2, BTBD3, BTBD8, BTK, BTLA, BTN3A1, BTN3A3, C12orf42, C14orf39, C14orf93, C1GALT1C1, C1QTNF7, C1orf21, C1orf50, C2CD3, C2orf68, C5, C5orf15, C5orf22, C6orf118, C6orf62, C9orf78, CA11, CA13, CABCOCO1, CACNA1A, CACNA2D1, CADM3, CALB1, CAMK2B, CAMSAP1, CAND1, CANX, CAPG, CAPN1, CAPRIN1, CAPRIN2, CAPZA3, CARHSP1, CASD1, CASP1, CASP4, CASP6, CASP7, CAVIN2, CBFB, CBX5, CCDC134, CCDC69, CCDC93, CCL8, CCND3, CCNT1, CCR2, CCR7, CCR9, CCT8L2, CD14, CD160, CD163, CD2, CD200R1, CD226, CD28, CD2BP2, CD33, CD36, CD37, CD3G, CD4, CD44, CD52, CD53, CD58, CD6, CD68, CD69, CD72, CD74, CD79A, CD86, CD96, CDA, CDC14B, CDC34, CDC42BPA, CDC50A, CDCA7, CDH18, CDK2, CDK2AP2, CDK4, CDKN1A, CDKN2AIP, CEBPA, CEBPE, CENPH, CENPP, CENPT, CEP135, CEP152, CEP170, CEP350, CEP63, CFAP263, CFD, CHAC2, CHGB, CHI3L2, CHST7, CHSY1, CIB1, CIITA, CKAP4, CKMT1A, CLASP2, CLCN4, CLCN7, CLDN14, CLDN15, CLEC12A, CLEC12B, CLEC16A, CLEC1B, CLEC5A, CLEC7A, CLIP1, CLIP2, CLIP4, CLK4, CLSTN3, CLTC, CLU, CNN2, CNTN1, COASY, COBLL1, COL6A1, COMT, COPB1, COPE, COPS2, CORO1B, COTL1, COXFA4L3, CPA6, CPLANE1, CPNE6, CPSF6, CRCP, CREB3L2, CREBZF, CRISPLD2, CSDE1, CSF1R, CSF3R, CSK, CSNK1G1, CSRNP2, CSRNP3, CSTA, CTDSP1, CTNNB1, CTR9, CTSA, CTSC, CTSS, CTSW, CUL3, CUX1, CXCR4, CYB5B, CYBA, CYBB, CYBC1, CYP11A1, CYP4F3, CYSLTR1, DAND5, DAP, DAPK2, DAPP1, DBR1, DCAF15, DCAF16, DCAF7, DCLK2, DCLRE1C, DCPS, DCTD, DCTN1, DDI1, DDT, DDX24, DDX43, DECR1, DEF6, DEFB108B, DEFB114, DEFB119, DENND5B, DGKI, DGLUCY, DHRS7, DHX16, DHX34, DIAPH1, DIRAS2, DIS3, DIXDC1, DLD, DLG1, DLGAP1, DMC1, DMXL1, DMXL2, DNAH8, DNAJB4, DNAJC8, DNAJC9, DNASE1, DNM1L, DOC2B, DOCK4, DOCK9, DPY30, DPYD, DRD3, DSG2, DST, DTNA, DTWD1, DTX2, DUSP12, DYNC1I1, DYNLT1, DZIP1, E2F2, E2F5, ECHDC3, ECPAS, EDARADD, EDC3, EDC4, EDEM3, EEF1A2, EEF1AKMT2, EFHD2, EFNA4, EFR3A, EFR3B, EHD1, EHD4, EID1, EIF2AK3, EIF3A, EIF3M, EIF4B, EIF4E2, ELAVL3, ELF1, ELF4, ELL, ELP1, EMD, EML3, EMP3, ENDOD1, ENTPD1, ENTPD6, ENTR1, EPHX2, EPN1, ERBB4, ERC1, ERMAP, ESCO2, ETFA, ETFB, ETS1, ETV1, EVI2B, EVL, EXOC5, EXOG, EXOSC5, EXOSC8, F13A1, F2R, FABP7, FADD, FAH, FAIM2, FAM110B, FAM135A, FAM13A, FAM13B, FAM149B1, FAM168A, FAM169A, FAM193B, FAM3A, FAM53C, FANCD2, FANCE, FARSA, FASTKD2, FAT1, FBN2, FBP1, FBXL13, FBXL15, FBXO17, FBXO3, FBXO42, FBXO43, FCER1A, FCER1G, FCGBP, FCGR2A, FCGR2B, FCGRT, FCN1, FCRL3, FEM1B, FES, FFAR3, FGF14, FGFR1, FGGY, FHL3, FHOD1, FKBP5, FLAD1, FLI1, FLOT2, FLT4, FMO5, FNDC3A, FOSB, FOXJ2, FOXN2, FOXN3, FOXO1, FRAT1, FRY, FUS, FUT7, FXYD5, FYB1, FZD2, FZD3, FZD8, G3BP1, GABRA1, GABRB2, GABRD, GABRG2, GAK, GALM, GALNT10, GALNT3, GALNT6, GATA1, GATC, GBA1, GBP4, GBP5, GCA, GCDH, GCH1, GCHFR, GCLM, GDAP1, GDAP2, GDI1, GFAP, GFI1B, GGA1, GGTLC2, GIGYF2, GIMAP2, GIMAP4, GIMAP6, GIMAP7, GJC2, GLCE, GLE1, GLRX5, GMDS, GMIP, GMPR, GNAI2, GNAO1, GNG11, GNL3L, GNS, GOLGA4, GOLIM4, GOLM1, GP1BA, GP9, GPI, GPM6A, GPR160, GPR171, GPR174, GPR37L1, GPR65, GPR75, GPRIN1, GPSM3, GPT2, GRAMD1B, GRAP, GRAP2, GRIA1, GRIN2C, GRK6, GRN, GSTCD, GSTK1, GTF2F2, GTPBP6, GUK1, GUSB, GYPC, GYPE, GZMH, H1-0, H1-2, H2BC11, HBD, HBS1L, HCLS1, HDAC1, HDHD3, HDHD5, HDLBP, HEATR3, HEATR6, HELB, HEXB, HGS, HIGD2A, HINFP, HIPK1, HIRA, HK2, HKDC1, HLA-DMA, HLA-DMB, HLA-DPA1, HLA-DRA, HLA-F, HLTF, HMG20B, HNRNPA2B1, HNRNPA3, HNRNPAB, HNRNPH1, HNRNPR, HNRNPU, HOXC6, HPS1, HPS6, HPSE, HRK, HSPA13, HSPA1L, HSPA6, HSPA9, HSPBAP1, HTT, IARS1, ICAM2, ICAM3, ICAM4, IDH2, IDUA, IER3IP1, IFI35, IFI44, IFI44L, IFIH1, IFIT2, IFNAR2, IFNGR1, IFNGR2, IFT54, IGSF6, IKBKB, IKBKE, IKBKG, IKZF5, IL10RA, IL11RA, IL12RB1, IL13RA1, IL18, IL18R1, IL18RAP, IL1R2, IL1RN, IL21R, IL26, IL27RA, IL2RB, IL32, IL4R, IL6ST, IL7R, ILK, IMPA2, IMPDH1, INA, INO80D, INPP4A, INPP5D, INPP5J, INPPL1, INTS15, INTS3, INTS5, IP6K2, IPO5, IPO7, IPO9, IQCE, IQCF2, IRAK1, IRF1, IRF3, IRF5, IRF8, ISG20, ITFG2, ITGA2B, ITGA4, ITGA5, ITGAL, ITGAM, ITGAV, ITGAX, ITGB2, ITGB3, ITGB5, ITGB7, ITIH5, ITK, ITLN1, ITPR3, ITPRID2, JPH2, KAT2A, KCND2, KCND3, KCNH6, KCNJ3, KCNK1, KCNK3, KCNMB4, KCNN4, KCTD5, KDM5A, KDM5B, KIDINS220, KIF16B, KIF18A, KIF1A, KIF22, KIF2A, KIF3A, KIF5B, KIF5C, KIT, KLC1, KLC2, KLF2, KLF4, KLF6, KLHDC10, KLHDC4, KLHL14, KLRB1, KLRC1, KLRC3, KLRF1, KPNA1, KRR1, KRT1, KRT222, KRT33A, KYNU, LAIR1, LANCL2, LAP3, LAPTM5, LAT, LAT2, LAX1, LBR, LCA5, LCK, LCN2, LCP2, LEF1, LEP, LFNG, LGALS1, LGALS2, LIFR, LILRA5, LILRA6, LILRB1, LILRB2, LIN28B, LIN37, LITAF, LPCAT3, LPCAT4, LPIN1, LRCH4, LRP10, LRP6, LRPPRC, LRRIQ1, LSAMP, LSM14A, LSM5, LSM7, LST1, LTB, LUC7L, LY6E, LY86, LYL1, LYRM2, LYZ, MAD2L1BP, MAFB, MAGIX, MAGOHB, MAK, MAML3, MAN1A2, MAN1B1, MAN2B1, MAN2B2, MAP2, MAP3K12, MAP3K8, MAP7, MAP7D1, MAPK9, MAPKAPK2, MAPKAPK3, MARF1, MAST1, MBD3L1, MBD4, MBNL1, MBNL2, MBNL3, MBOAT2, MBTPS2, MCAM, MCCC1, MCF2L, MCM7, MCOLN2, MCRS1, MCTP2, MDC1, MED1, MED13, MED13L, MED14, MED17, MED23, MED24, MED25, MED7, MEX3C, MFNG, MFSD6, MGAM, MGAT1, MGMT, MGST2, MICAL3, MINDY1, MINDY3, MIPEP, MIS12, MKNK2, MLC1, MMP25, MMRN1, MMS19, MNDA, MOS, MPDZ, MPL, MPO, MRAP2, MREG, MRPL11, MRPL22, MRPL23, MRPL44, MRPS18C, MSL2, MTCH2, MTDH, MTF1, MTF2, MTHFD2, MTHFR, MTUS2, MX1, MYB, MYC, MYD88, MYG1, MYH9, MYL4, MYLIP, MYO1F, MYO6, N4BP2L2, NAALADL1, NAB2, NADK, NAGK, NAP1L2, NAP1L3, NAPA, NAT1, NBAS, NBEA, NBEAL2, NCAM1, NCAPG2, NCF4, NCKAP1, NCOA4, NCOR1, NCR3, NCSTN, NDUFS1, NEDD4L, NEK9, NEXN, NFKB2, NHEJ1, NHERF1, NINJ1, NINJ2, NINL, NKAIN1, NKIRAS2, NLGN1, NLGN4X, NME6, NOL6, NOL8, NOTCH1, NOVA1, NPL, NSL1, NUBP1, NUBPL, NUCKS1, NUDT15, NUDT18, NUDT2, NUP210, NUP37, NUPR1, NUS1, NYNRIN, OAS1, OAS2, OASL, OBI1, OBSCN, ODC1, ODR4, OGA, OPA3, OPCML, OR10A3, OR2B2, OR5P3, ORM1, OSBPL7, OSGIN2, OTOF, OTUD7B, OXSR1, P2RX1, P2RY10, P2RY13, PADI4, PAFAH1B1, PAFAH1B2, PALB2, PANK3, PARP12, PARP15, PARP4, PARVB, PAX6, PBRM1, PCBP1, PCDH1, PCGF2, PCID2, PCIF1, PCK2, PCLO, PCNA, PCSK5, PCSK7, PDCL3, PDIA2, PDIA6, PDLIM1, PDS5A, PDS5B, PECAM1, PEG10, PEMT, PFKM, PFN1, PGLS, PGLYRP1, PHACTR2, PHAF1, PHF11, PHLPP1, PI4KA, PI4KB, PIGQ, PIK3CB, PIK3CD, PIK3CG, PIM1, PIP4K2B, PKHD1L1, PKP4, PLAAT4, PLAC8, PLAUR, PLCB2, PLEK, PLEKHA6, PLEKHF1, PLEKHF2, PLEKHG3, PLEKHO1, PLOD1, PLP1, PLXNA2, PMPCA, PNKP, PNRC1, POFUT1, POFUT2, POGZ, POLD2, POLE3, POLR1D, POM121C, POU2F2, PPBP, PPCS, PPFIBP2, PPM1F, PPM1H, PPOX, PPP2R3A, PPP3CA, PPP3CB, PPP4C, PPT1, PRDM1, PRDM4, PREPL, PRKAA2, PRKCD, PRKCE, PRKCH, PRKD2, PRKX, PRNP, PRPF31, PRRC1, PRRG4, PRUNE2, PSD4, PSMA5, PSMA8, PSMB3, PSMB8, PSMB9, PSMD12, PSMD7, PSMG1, PSTPIP1, PSTPIP2, PTBP2, PTCD3, PTGDR, PTGER4, PTGS1, PTPN22, PTPN7, PTPRB, PTPRC, PTPRD, PTPRE, PURA, PWWP2A, PXN, PYCARD, PYGL, PYHIN1, RAB11A, RAB11B, RAB14, RAB20, RAB26, RAB7A, RAB8A, RAB9A, RAC2, RAD51, RAD51AP1, RAD9B, RALB, RALGAPA1, RALGAPB, RAP2C, RARA, RARRES2, RASGRP2, RASSF6, RASSF7, RBBP9, RBM12B, RBM26, RBM39, RBM41, RBM6, RC3H2, RCN3, REDIC1, REEP4, RELB, RENBP, REV1, REV3L, REXO4, RFNG, RFX2, RFX7, RFXANK, RGP1, RGS1, RGS10, RGS19, RHBDF2, RHBG, RHOC, RHOG, RIMS1, RIMS2, RIOK3, RIT2, RMND5A, RNASE2, RNASE6, RNASEH1, RNASEL, RNF111, RNF115, RNF146, RNF170, RNF216, RNF24, RNF40, ROGDI, RPA4, RPAIN, RPAP2, RPAP3, RPL11, RPL4, RPLP2, RPRD1A, RPRD2, RPS29, RPS6KA6, RPS6KB1, RPS6KB2, RPUSD2, RRM1, RSAD2, RTL8A, RUNDC3A, RUNDC3B, RUNX3, RXRA, RYR2, S100A10, S100A11, S100A6, S100A8, S100A9, SAMSN1, SARS2, SCAMP5, SCAP, SCD, SCN2A, SCN8A, SCRN1, SDC2, SDF2, SDF2L1, SDHB, SEC22B, SEC23A, SEC31A, SEC61G, SECISBP2L, SENP5, SERINC1, SERPINA1, SERPINA10, SERTAD2, SERTAD3, SETD5, SEZ6L, SF3B4, SFPQ, SGCB, SH2D1B, SH3BGRL3, SH3BP1, SH3GLB2, SHC1, SHMT2, SHOC1, SHOC2, SHPK, SHROOM3, SIAH2, SIGIRR, SIGLEC6, SIGLEC9, SIK2, SIM1, SIPA1L1, SKI, SKIC2, SKIC3, SLC12A4, SLC12A9, SLC15A3, SLC1A3, SLC20A2, SLC22A4, SLC22A5, SLC23A2, SLC25A12, SLC25A15, SLC25A32, SLC25A37, SLC27A3, SLC2A6, SLC35A5, SLC35H1, SLC37A1, SLC38A2, SLC39A1, SLC4A4, SLC5A8, SLC66A2, SLC66A3, SLC6A1, SLC6A15, SLC6A16, SLC75A1, SLC8A2, SLCO4C1, SLIT3, SLK, SMARCA1, SMARCAL1, SMC3, SMC5, SMOX, SMUG1, SMURF2, SNAP25, SNRNP70, SNRPB, SNRPG, SNTB1, SNX11, SNX17, SNX27, SOCS1, SOCS5, SOHLH1, SON, SOX3, SP110, SPARC, SPHK2, SPI1, SPIN1, SPINK7, SPIRE1, SPN, SPOCK2, SPOCK3, SPSB3, SQOR, SRCAP, SRD5A3, SRRD, SSBP2, SSX2IP, ST6GALNAC2, ST8SIA4, STAC2, STAMBP, STAT1, STAT2, STAT5A, STEEP1, STMN2, STN1, STOM, STRBP, STX11, STX5, SUCLA2, SUCLG2, SUCNR1, SUPT7L, SUV39H1, SUV39H2, SV2B, SVEP1, SVIL, SWAP70, SYK, SYNE1, SYPL1, SYT1, SYTL3, TACC3, TADA2A, TAF1C, TAF1D, TAGLN2, TALDO1, TAP2, TAPBP, TAPBPL, TAPT1, TARP, TBC1D12, TBCEL, TBL1X, TBXAS1, TCL1A, TCN2, TDG, TENT5D, TES, TESC, TESK1, TEX264, TEX55, TGDS, TGFBI, TGFBR2, TGFBR3, TGIF2, TGM3, THAP3, THRA, TICAM1, TIMP3, TINF2, TJAP1, TKT, TLR1, TLR5, TLR6, TLR7, TLR8, TM9SF3, TMBIM4, TMBIM6, TMCO1, TMED1, TMED3, TMEM120B, TMEM123, TMEM131L, TMEM135, TMEM165, TMEM184C, TMEM209, TMEM43, TMEM71, TMEM87A, TMOD4, TMPRSS11B, TMSB4Y, TMUB2, TMX1, TNF, TNFAIP3, TNFAIP6, TNFRSF10B, TNFRSF17, TNFRSF1A, TNFRSF25, TNFSF10, TNFSF13B, TNFSF14, TNFSF15, TNIK, TNIP1, TNK2, TNKS, TNKS2, TOB2, TOGARAM1, TOM1L2, TOMM40, TOP1, TOP6BL, TOPORS, TOX4, TP53BP1, TP53I3, TPD52L2, TPH1, TPSB2, TPST2, TRAF3IP2, TRAF3IP3, TRAPPC10, TREM1, TREML2, TRIM21, TRIM22, TRIM68, TRIO, TRIP6, TRMT1, TRMT11, TRMT112, TRNAU1AP, TRPV2, TSC22D3, TSLIG2, TSPAN32, TSPAN7, TSPYL1, TSPYL2, TSSC4, TST, TTC17, TTC33, TTF2, TTK, TTLL4, TTLL7, TTN, TUBA8, TUBB1, TUBGCP2, TUBGCP3, TUSC3, TUT1, TXK, TXN, TXNDC8, TYK2, TYROBP, U2AF2, UBA3, UBA5, UBA52, UBAP2, UBE2D2, UBE2K, UBE2L6, UBE4A, UBP1, UBR5, UBXN7, UCP2, UEVLD, UNC119, UNC45A, UNC5B, UNC5D, UNG, UPF1, UPF2, UPP1, USP11, USP19, USP22, USP26, USP27X, USP34, USP39, USP46, USP47, USP7, UTP18, UTP6, UTS2, UXT, VAMP5, VAMP8, VARS1, VASP, VAV1, VCL, VLDLR, VNN1, VNN2, VPS13D, VPS28, VPS35L, VPS4B, VRK3, VSIG1, WARS1, WAS, WASHC4, WDFY3, WDR1, WDR91, WFDC11, WHR1, WSCD2, XAB2, XKR4, XPO1, YIF1A, YIPF3, YLPM1, YWHAE, YY1, ZAP70, ZBED5, ZBP1, ZBTB10, ZBTB32, ZBTB38, ZC3H13, ZC3H14, ZC3H7B, ZC3HAV1, ZDHHC17, ZEB2, ZFC3H1, ZFP36, ZFP36L1, ZFR, ZIC1, ZMAT5, ZMYM2, ZMYM4, ZNF14, ZNF140, ZNF185, ZNF211, ZNF217, ZNF277, ZNF280B, ZNF292, ZNF385D, ZNF395, ZNF467, ZNF500, ZNF506, ZNF510, ZNF587, ZNF609, ZNF638, ZNF667, ZNF684, ZNF711, ZNF804A, ZNF93, ZNHIT3, ZNHIT6, ZSCAN2, ZSWIM2, ZYX
